Source: Rummagene, which extracts columns of genes from supplementary tables. Genes are given as human symbols even where the study used another organism, and not in the table's order.

Genes (20): AIF1, ANTXRL, CXCL11, EFEMP1, IL10, JCHAIN, LRRC4B, MYH1, MYH2, MYL1, MYL2, MYOT, OAS2, OR6S1, PMP2, RADX, RASL10A, ST18, TGFB2, TNNI1
Column: Supplementary_file_2.xlsx-DEG_List-GeneName

Genes (16): ALB, CAMK2B, CXCR4, G6PD, GDF5, GSTT1, HMOX1, HP, IGFBP3, IL6, LBP, LITAF, PRLR, RNASE2, SGK2, TREM2
Column: Data_Sheet_1.pdf-0-DEG

Genes (11): MFN2, OPTN, PINK1, PRKN, SLC25A4, SPATA18, SRC, VDAC1, VDAC2, VDAC3, VPS13C
Column: Data_Sheet_1.pdf-1-DEG

Genes (24): ACLY, ACO2, ALDOA, FASN, GLS, GOT1, GOT2, HK2, HK3, IDH3B, IDH3G, LDHA, MDH2, ME2, PC, PDHA1, PKLR, PKM, SLC16A1, SLC16A3, SLC38A1, SLC38A5, TKT, UCP2
Column: Data_Sheet_1.pdf-5-Gene_Symbol

Paper: PMC12709676
